Paper: PMC13718308
Source: Rummagene, which extracts columns of genes from supplementary tables. Genes are given as human symbols even where the study used another organism, and not in the table's order.

Column: v1.xml-Table_1-Antibody
Genes (6): CCR2, CD14, CD163, FCGR3B, MRC1, PTPRC
